Paper: PMC7310129
Source: Rummagene, which extracts columns of genes from supplementary tables. Genes are given as human symbols even where the study used another organism, and not in the table's order.

Column: 12920_2020_Article_741.nxml--Targets
Caption: network and applied the Cytoscape software to perform visualization (Fig. 4a). The network included **1**  The effect characteristic of miRNAs in oral squamous cell carcinoma (OSCC)AKTCasp-2/−7/− 8, Bcl-2 and DIALOp53Sp1 and cyclin D1UBE2BCDK6ADAM10BAK1
Genes (5): UBE2B, BAK1, CDK6, ADAM10, AKT1

Column: 12920_2020_741_MOESM8_ESM.xls-Sheet2-Additional_file_8_All_differentially_expressed_genes_identified_between_oral_cancer_tissues_and_matched_normal_tissues
Caption: were upregulated. The full list of differentially expressed RNAs was shown in Additional file **8**  Additional file 8. All differentially expressed genes identified between oral cancer tissues and matched normal tissues
Genes (186): SPDYC, KHDC1L, MAGEA6, FOLR3, HTN3, HOXA13, KRT71, ADIPOQ, WNT2, SCGB1A1, AQP4, GRP, RNASE10, ADH1B, SLITRK5, EDN3, ATP6V0D2, CFTR, RXFP1, SCGB2A2, CSN3, NPPC, HOXD10, EXTL1, NRG2, GPR158, THRSP, FGF19, STATH, C6orf58, PEBP4, GAST, CST5, CSF2, TCEAL2, MAGEB2, CDSN, PPP1R1A, ZIC5, CCL11, HOXA7, HOXC13, FIBCD1, HOXC11, DLX2, MUC7, SOX11, HOXA11, DCT, GLYATL2, HOXC6, PCP4, EN1, GDF10, AQP5, LHX1, CYP11A1, TFF1, C16orf89, SLC9A4, NLRP7, COL2A1, SCGB2A1, SLC27A6, PLAC1, TMEM213, FOXI3, IL11, HP, ANXA10, KBTBD12, NR5A1, CHRM1, FOXL2, CDH12, ASB11, CHRDL1, HMGCS2, BMP3, IGFL3, RBP4, PAEP, MAGEA12, KPLCE, HOXC9, PCSK2, HOXC10, HOXA9, DLK1, PRAME, LHX2, CDH19, C9orf152, HAPLN1, PLIN1, DSCAM, CLDN8, TMPRSS11B, CAPN6, ASB10, TOX3, CRNN, APOBEC2, PTPRN, FGF5, DHRS7C, SLC38A3, COL10A1, ZIC2, GP2, IBSP, HTR1D, CDH22, CCNP, ODAM, SLCO1A2, PIP, HOXA10, ROS1, LDLRAD1, MAGEA3, CA9, SOHLH1, C7, HOXC4, CCDC60, GPR50, CYP2F1, PRB4, ABRA, LHX5, PRH2, ERBB4, C11orf87, IGF2BP1, NLRP10, CALB1, B3GNT6, HOXB13, MYOC, FAM3B, GJB7, ADAMTS20, AQP7, MAGEA1, HOXC8, HTN1, MUC21, LRRC26, TRIML2, ADH1C, HOXD11, CRISP3, LHX9, PPP1R3A, SFTA2, ZAN, MUC5B, LCE1F, HOXB9, MAGEA4, EN2, B3GALT5, SLC5A12, SLCO1B3, ACER1, AGR3, SLC24A2, CIDEA, CHST9, CLDN10, GNGT1, RPS6KA6, KRT35, HORMAD1, SOST, HOXD13, HTR3A, GSTA1, HOXB7, MMP13, CSAG1, CST1, DLX6, WIF1, SMR3B
